Gene lists read by software from the paper's tables and supplementary files (Rummagene). Names were converted to human gene symbols, whatever the organism studied; row order is not kept.

Genes (11): CCL2 CXCL8 ICAM1 IFNG IL10 IL1B IL2 IL4 IL6 MCL1 TNF
Column: fmed-09-874611.nxml--Name
Caption: 3B, 4, respectively. The topological parameters of the 11 hub genes are shown in **Table 3**  The 11 hub nodes and their topological propertiesTNFIL6IL1BCXCL8CCL2IL2IL4ICAM1IFNGIL10MCL1

Paper: PMC9643314
